Paper: PMC10793589
Gene lists read by software from the paper's tables and supplementary files (Rummagene). Names were converted to human gene symbols, whatever the organism studied; row order is not kept.

Column: crc-23-0299-s14.xlsx-Sheet1-Unnamed_1
Genes (517): AASS ABCA5 ABCA7 ABHD8 ACSL4 ACTG1 ACYP2 AEBP2 AFG3L2 AGFG1 AKR1B1 AKR1C3 AKT2 ALKBH8 ANKRD12 ANKRD28 AP2S1 ARHGAP18 ARHGAP4 ARSA ARSJ ASPH ATF2 ATF3 ATP6V1F ATP9A AZI2 BBLN BCAR1 BCAS3 BID BLVRB BOD1L1 C19orf47 C1R C1S C21orf58 CALB1 CAMK1D CAP2 CAPG CAPNS2 CASP1 CASZ1 CBLB CC2D1A CCDC3 CCDC97 CCND1 CCNE1 CCNE2 CD24 CDC42BPG CDIP1 CDK17 CDKN1A CDKN2A CEBPD CEMIP2 CEP170 CES2 CFL1 CHCHD7 CHD7 CHSY1 CKB CLDN1 CLMN CLTB CMPK2 CNTNAP3B COCH COL1A1 COL5A1 COL8A1 COTL1 COXFA4L3 CPSF2 CREG1 CROT CRYAB CSGALNACT1 CSNK2A3 CST3 CTBP1 CTSD CTTN CXADR CXCL1 CXCL3 CXCL8 CYB5R2 CYP2S1 DAB2 DCAKD DDX19B DDX60L DENND5A DENND5B DHRS4 DHRS4L2 DIO2 DLL3 DLX5 DNAJB2 DNAJC13 DNASE2 DNER DNMT3A DPF1 DPM3 DPP3 DSC2 DTX3L DUOX1 DUOX2 DUOXA1 DUSP23 DYNLT3 EEF1A1 EIF2A ELMO3 ELP5 EPB41L1 EPSTI1 ERVMER34-1 ETHE1 ETS1 F11R F12 FAM13A FAM177B FAM216A FBLN1 FBXO32 FCHSD2 FERMT2 FILIP1L FJX1 FLRT2 FNDC10 FOSL1 FOXE1 FOXQ1 FST FSTL1 GAMT GAREM1 GARRE1 GBP1 GBP2 GBP4 GDF15 GLCCI1 GLS GLYR1 GNG4 GNL3 GOLGA4 GPAA1 GPC3 GPHN GPR176 GSTM3 GUF1 H1-10 H1-3 HCLS1 HDHD3 HES2 HES4 HEY1 HLA-C HMGA1 HRH1 HS2ST1 HSPA2 HSPB1 HYCC1 ID2 IFI35 IFI44L IFIH1 IFNGR2 IGF2BP1 IGFBP4 IGFBPL1 IKZF3 IL20RB IMPA1 INAFM1 INHBB IPO7 IQCE IQGAP3 ISLR2 ITGB4 ITPKB ITPKC JUN JUNB JUND KIF1A KLF5 KLHL24 KLHL35 KLHL36 KLK10 KRT14 KRT6B KRT7 KRT81 KYNU L1CAM LAP3 LCORL LDLRAD3 LFNG LMF2 LOX LOXL2 LRATD1 LRP12 LRRC8C LRRK1 LSM11 LTB LTB4R LTBP1 LTO1 LYAR LYPD5 MAGED4 MAGED4B MAGOHB MANEAL MAOA MAPDA MARCKSL1 MATN2 MBNL1 MDM2 MEAK7 MECOM MFAP5 MFGE8 MFHAS1 MIB2 MLKL MMP13 MOB3B MPND MRFAP1 MRPS21 MRPS35 MT1X MTCL1 MUC1 MX2 MXD1 MYBL1 MYL12A MYL12B MZT2B NAA38 NAPG NAV3 NBL1 NBN NCEH1 NDRG2 NDUFA13 NECTIN4 NEFH NES NEURL1 NEXMIF NEXN NFE2L3 NFKBIE NHERF1 NKD2 NKRF NKX3-1 NMRK1 NOB1 NOC3L NOLC1 NOTCH3 NQO1 NSD2 NT5C3A NTRK2 NUMB NUP210 OAF OAS1 OFD1 OGFRL1 OLR1 OSBP2 PAFAH1B3 PAPOLA PAPSS2 PARP14 PARP9 PER3 PFKL PGCKA1 PGLS PGPEP1 PHLDA3 PITPNB PITX1 PJA1 PLCXD1 PLD3 PLPPR2 PLSCR1 PLXNB1 PLXNB2 PMVK PNKP PNPT1 POF1B POLR2I PPARA PPFIA1 PPIF PPP4R1 PPP6R3 PRDM15 PRKX PRTFDC1 PSENEN PSMC4 PSMG2 PTAFR PTGES PTMS PTPN18 PTPN2 PTPRR PTX3 PUS1 PYGL RAB11FIP4 RAB12 RAB31 RABAC1 RADX RAI14 RALBP1 RAP1GAP RASA4B RASIP1 RASSF8 RBM43 RCL1 RETREG1 REX1BD RFC1 RFTN1 RGMB RIBC2 RIPOR1 RNF135 RNF212 RNF213 RNF223 RPP25 RPS27L RPS28 RPS6KA5 RSAD2 RUMY4 RUSC1 S100A11 S100A13 S100A6 S100A9 S100P SACM1L SACS SAMHD1 SANBR SART1 SAT1 SCRIB SEC22B SEH1L SEL1L3 SELENOS SELENOW SEMA3B SEPTIN6 SERPINE1 SF3B2 SFN SH3BP4 SH3BP5L SH3GLB2 SH3YL1 SHKBP1 SHOX2 SINHCAF SIPA1 SLC25A37 SLC26A6 SLC27A2 SLC27A3 SLC27A4 SLC2A8 SLC35F2 SLC39A14 SLC44A2 SLC4A11 SLC4A7 SMARCA1 SMC1B SMCHD1 SMPD1 SMURF2 SNAPC3 SNRPA1 SOD2 SOHLH1 SOX2 SOX21 SOX4 SP100 SP110 SP140L SPINK5 SPRED1 SRGAP2B SRGAP2C STAT1 STC2 STMN3 SUPT5H SYCP2 TBC1D1 TBX1 TCEA1 TECR TERF2IP TFAM TFPI THAP12 THEM6 THOC1 TINCR TMC6 TMEM161A TMEM170A TMEM205 TMEM238 TMEM40 TMEM52B TMEM80 TMPRSS4 TNFSF9 TNNT1 TOMM22 TOR3A TP53I3 TP53INP1 TP63 TPRG1L TRIB2 TRIM14 TRIM5 TRIP12 TRMO TRNT1 TSTD1 TUFT1 TWNK TWSG1 TXN TXNDC16 TYMP UBP1 UCP2 UGDH UNC93B1 USP10 USP11 USP18 USP40 UTP14A VAPA VPS16 WDR13 WDR36 WDR45B WDR59 WDTC1 WNT4 WWTR1 YES1 YJU2B YPEL3 ZBED2 ZFP30 ZFP91 ZFR2 ZFYVE9 ZNF185 ZNF283 ZNF358 ZNF383 ZNF397 ZNF473 ZNF672 ZNRD2
